Source: Rummagene, which extracts columns of genes from supplementary tables. Genes are given as human symbols even where the study used another organism, and not in the table's order.

Genes (8): MAPK14 CDK1 CDK9 STAT3 JAK3 VEGFA MMP7 MYC
Column: cells-12-00266.nxml--Common
Caption: we used a target prediction tool to identify all the target genes for LCC-21 (**Table 1**)  Common names, Uniprot and ChEMBL identifications (IDs), and target classes of specific protein targets of LCC-21CDK9JAK3VEGFAGSK3βMAPK14STAT3CDK1CTNNB1MYCMMP7

Paper: PMC9856425
